Paper: PMC7668538
Gene lists read by software from the paper's tables and supplementary files (Rummagene). Names were converted to human gene symbols, whatever the organism studied; row order is not kept.

Column: LSA-2019-00612_TableS2.xlsx-Sheet1-Unnamed_2
Genes (7): GAPDH IFI27 IFIT1 IFNAR1 IFNLR1 MX1 OAS1
